Source: Rummagene, which extracts columns of genes from supplementary tables. Genes are given as human symbols even where the study used another organism, and not in the table's order.

Genes (8): APOE, CA9, CXCL8, MMP9, SDC1, SERPINA1, SERPINE1, VEGFA
Column: ccr-26-1407_supplementary_table_s2_suppts2.pdf-0-Unnamed_0

Paper: PMC13575556
